Paper: PMC5302975
Gene lists read by software from the paper's tables and supplementary files (Rummagene). Names were converted to human gene symbols, whatever the organism studied; row order is not kept.

Column: oncotarget-07-57086.nxml--Gene_Symbol
Caption: Six genes, IL**1**  List of IL-12 regulated genes found to be differentially up-regulated in p66Shc-overexpressing MEC-1 cells versus controlIL10IL18RAPIL1BIL7RIFNγIFNGR1
Genes (5): IL1B, IL7R, IFNGR1, IL18RAP, IL10
